Paper: PMC7997148
Source: Rummagene, which extracts columns of genes from supplementary tables. Genes are given as human symbols even where the study used another organism, and not in the table's order.

Column: main.pdf-14-Algorithm
Genes (10): F5, F2, F12, F11, F3, F7, F10, ATP5PF, F9, F8
